Paper: PMC10019437
Source: Rummagene, which extracts columns of genes from supplementary tables. Genes are given as human symbols even where the study used another organism, and not in the table's order.

Column: 41598_2023_30158_MOESM1_ESM.docx-2-ENSEMBL_gene_ID; 41598_2023_30158_MOESM1_ESM.docx-2-Gene_symbol
Caption: to identify transcriptomic differences in the host-response of COVID-19 survivors and non-survivors (Supplementary Figure **S1**)  Supplementary Information 1
Genes (24): TFR2, SPTA1, CLEC12B, TSPO2, GYPE, RUNDC3A, TMCC2, SLC2A1, RAP1GAP, GYPA, NECTIN2, RHAG, ACHE, CLEC12A, NFIX, YPEL4, RHCE, C1orf116, AQP1, KLF1, ARHGEF37, IL40, DYRK3, TMPRSS9

Column: 41598_2023_30158_MOESM1_ESM.docx-3-ENSEMBL_gene_ID
Caption: to identify transcriptomic differences in the host-response of COVID-19 survivors and non-survivors (Supplementary Figure **S1**)  Supplementary Information 1
Genes (353): SPTB, NHLH1, PDZK1IP1, TNS1, XK, WASF1, GCNT4, SPATA2L, BBOF1, MARCHF8, CYP1A1, GYPB, COL7A1, GGT5, PI3, SNORC, PALLD, OR2W3, FAM89A, CLEC12B, SLC9A2, CCM2L, ECM1, TMEM240, HMBS, MYH7B, SLC4A1, SELENBP1, OTUD7A, ITGA2B, RNF208, BPGM, CRYM, TIAM1, CLDN11, TMOD1, REC8, SLC26A6, NLRP7, MEF2C, ESAM, RIPOR3, CPED1, AQP1, PDK4, GYPE, MAPK12, ZNF154, PRKAG3, NAA10, TMPRSS9, PAQR9, CYP2U1, GCKR, ZNF551, SLC9A7, HOMER3, HSPB9, CD274, MIMS2, SAMD14, DBN1, FBXO2, PF4, TTC39A, AHSP, REEP2, TSPO2, GCNA, FECH, UBB, RAB3IL1, UPB1, MAP1A, C8orf88, PIM1, FITM1, IRF7, PDGFA, ARHGEF12, PRAME, PLEK2, KIFC3, FFAR2, SLC25A18, CMTM5, DCAF12, LAPTM4B, ANKRD33B, SELP, RPH3A, PARD3, PKM, GPR37L1, CD24, AK7, FFAR3, FTL, EGFL7, STARD10, TCEAL9, TNNT1, ATP1B2, FLCN, GDF15, ATP5F1E, CTU1, FGF8, NTN4, ALKBH8, APLP1, HEPACAM2, DNAI7, CA3, PBX1, NR3C2, GPR84, MAPK8IP2, HAGH, ADGRB2, TG, IFIT1B, PRDM11, ADD2, TAP1, RYR2, BMP3, EGR1, SEC14L3, LIPH, SCN2B, GPR137, PPBP, OLFML3, FHL2, CACNG3, GBP2, SLC22A14, KLF1, TUBB4B, SCD5, ACBD7, CLDN9, TGFB1I1, CEP295NL, HRH4, KLF11, SOWAHC, CABP7, SPACDR, MRC2, TFR2, TMEM63B, EHD2, ROM1, TMCC2, ASCC2, SOX4, EPB42, SMPDL3B, ARG2, S100A4, CLU, CA2, FKBP1B, DYRK3, RHOV, C1orf116, ITGA7, CLEC12A, FNDC4, OIT3, TIFA, ZNF677, SNCA, TSKU, INSL3, HEMGN, GYPA, FBXO7, MPP1, NKX2-5, CTRC, RENBP, MNMIP1, RHCE, CDH1, DOCK6, HCAR3, TREML1, GATA1, ZBTB10, WFIKKN1, UACA, CORIN, CLEC18A, PRSS3, BMERB1, AGER, DRC7, DNAJC6, PAGE2B, NECAB1, DDAH2, CTSE, HDAC9, NAP1L3, XKR3, MMP2, TCAP, LY6G6C, GLRX5, ACHE, EFEMP2, EXOSC4, HBD, EMC3, RUNDC3A, PIR, TUBA4A, ANKRD2, CA1, IL40, PYGM, COL4A2, OOEP, NECTIN2, NFIX, RAP1GAP, IGF2BP2, RHBDL2, PTPRF, ZNF532, HSPB1, EPS8, TRAPPC5, MACROD2, KCNE5, ACVR1C, MYOM1, ARHGEF10L, MTSS1, BCL2L1, OSBP2, HBM, ABCB6, TMEM54, PGLYRP4, OPRD1, HBB, LRRC37A3, ART4, SEMA7A, GP9, PNPLA6, SIAH2, ALPK3, FKBP4, MMP8, TXN, CREB3L1, PHACTR1, ZNF665, CLEC1A, AKT1S1, ANKRD55, HSD3B7, PLEKHG6, GP6, CACNA1A, IL27, ABTB2, SORBS1, SACK1A, ANKLE1, SPRY1, ZGLP1, TAL1, PPDPF, NAP1L2, LHFPL6, GLI1, AANAT, PLD6, CNPPD1, DMTN, SYP, TMEM81, RAB20, IL17REL, ADIPOR1, ZDHHC23, PKLR, TSPAN5, MCOLN1, RTN2, SLC3A2, LIPM, ITGB6, PTMS, MTX3, SEC14L4, SLC45A3, C9orf152, ICAM1, CCDC62, PPARGC1B, CCDC17, BCAM, NOS1AP, TGFBR3, NEDD4L, MXI1, SPTA1, INHBE, MYBPC3, ARHGEF37, C1orf56, ZNF365, FGD6, KEL, KANK2, SPATA31H1, RHAG, STRADB, CBLIF, LYL1, YPEL3, ODAD4, UBALD2, C9orf40, UBE2M, BAG1, BGLAP, RILPL1, ATG9A, ERFE, HBA1, PARP15, NR1I3, ANK1, YPEL4, RBM38, MARCHF3, BNIPL, LCT, YBX3, C9orf78, BNIP3L, ABTB3, TRIM58, RHBDD2, SLC2A1

Column: 41598_2023_30158_MOESM1_ESM.docx-3-Gene_symbol
Caption: to identify transcriptomic differences in the host-response of COVID-19 survivors and non-survivors (Supplementary Figure **S1**)  Supplementary Information 1
Genes (354): EXOC3L2, CPED1, CLEC12A, XKR3, PRSS3, ACBD7, EGR1, ZNF677, CDH1, STRADB, MAP1A, HSPB1, MTX3, IL27, GATA1, OSBP2, EPB42, NTN4, DMTN, GYPA, CD274, RENBP, PBX1, MRC2, ALPK3, BGLAP, IFIT1B, PPDPF, INHBE, DCAF12, ITGB6, PLD6, ADD2, BAG1, HBD, TGFB1I1, FAM89A, LHFPL6, PIR, HEMGN, GPR137, TCAP, UPB1, PRDM11, CRYM, REEP2, EGFL7, KLF11, TGFBR3, ABCB6, INSL3, SPACDR, PKM, ANKRD33B, PRSS50, NECTIN2, PTPRF, ACVR1C, MAPK12, TG, PAGE2B, PIM1, MEF2C, SLC45A3, ZGLP1, SPATA31H1, FITM1, CEP295NL, PNPLA6, STARD10, TRAPPC5, MTSS1, DYRK3, YBX3, MACROD2, PI3, SLC9A2, MYH7B, SPTB, GGT5, BNIPL, PALLD, TNS1, ATP5F1E, IL17REL, ZNF532, TMEM240, ATP1B2, SLC25A18, OTUD7A, CYP1A1, HDAC9, GP9, SOX4, BMERB1, GLI1, TUBA4A, SPTA1, ITGA7, CLEC1A, CMTM5, AKT1S1, TSPO2, SACK1A, EFEMP2, PAQR9, DBN1, PLEKHG6, ANK1, GYPB, RHBDD2, PHACTR1, GDF15, ALKBH8, ADGRB2, TXN, DOCK6, GBP2, FBXO2, MPP1, CACNG3, SMPDL3B, FHL2, NR3C2, ERFE, PRKAG3, XK, BCL2L1, UBB, UACA, SYP, AQP1, PGLYRP4, RHOV, HRH4, NFIX, TMEM54, RILPL1, NHLH1, COL4A2, LY6G6C, NAP1L2, MIMS2, FLCN, SLC9A7, EHD2, RAP1GAP, SLC2A1, HCAR3, LRRC37A3, MAPK8IP2, ZDHHC23, LCT, OLFML3, SPATA2L, ANKRD2, CA2, ZBTB10, FECH, OOEP, KLF1, TMEM63B, APLP1, WFIKKN1, SAMD14, WASF1, PPBP, ZNF665, FGD6, OR2W3, ROM1, SELENBP1, GYPE, MARCHF3, CCM2L, RHCE, CTU1, COL7A1, REC8, MMP2, ZNF365, TRIM58, AGER, BMP3, TMPRSS9, CLDN11, ATG9A, BCAM, RIPOR3, MYBPC3, TAL1, KCNE5, TIFA, ARG2, ESAM, FKBP1B, TFR2, PDGFA, C8orf88, TSKU, RAB20, GPR37L1, RUNDC3A, HBM, TNNT1, ABTB3, FBXO7, ABTB2, ZNF551, LIPH, GLRX5, YPEL4, FFAR2, AHSP, RBM38, IGF2BP2, CA1, ASCC2, HSPB9, HMBS, NECAB1, LIPM, IRF7, UBALD2, AK7, OIT3, DNAI7, ECM1, HBA1, CCDC17, HBB, C9orf40, TUBB4B, OPRD1, ODAD4, PLEK2, PARD3, CLEC18A, SEC14L4, YPEL3, CLU, PTMS, UBE2M, SNORC, SLC22A14, SLC4A1, KEL, IL40, DRC7, GP6, SLC26A6, PYGM, AANAT, ANKLE1, BNIP3L, PARP15, CACNA1A, SEC14L3, ADIPOR1, PF4, EMC3, ANKRD55, SELP, CABP7, RYR2, RHBDL2, GPR84, NEDD4L, FGF8, CREB3L1, HAGH, KANK2, RTN2, CA3, CLEC12B, SORBS1, EPS8, FKBP4, RNF208, MMP8, ZNF154, FFAR3, GCNT4, TSPAN5, NOS1AP, RAB3IL1, MNMIP1, PRAME, SIAH2, TAP1, PKLR, GCKR, RHAG, KIFC3, ART4, TMOD1, MCOLN1, ACHE, ARHGEF37, PDZK1IP1, LAPTM4B, C1orf56, MXI1, MARCHF8, SOWAHC, C9orf78, SCN2B, TMCC2, C1orf116, ICAM1, NR1I3, SCD5, CD24, PPARGC1B, PDK4, FTL, ARHGEF10L, BPGM, TTC39A, FNDC4, SEMA7A, TCEAL9, C9orf152, CTRC, NKX2-5, SPRY1, GCNA, TREML1, MYOM1, HEPACAM2, CLDN9, EXOSC4, CORIN, TIAM1, ARHGEF12, CCDC62, SNCA, NAA10, CTSE, HSD3B7, TMEM81, CNPPD1, LYL1, DNAJC6, SLC3A2, RPH3A, CYP2U1, BBOF1, NAP1L3, S100A4, HOMER3, ITGA2B, NLRP7, DDAH2
